Source: Rummagene, which extracts columns of genes from supplementary tables. Genes are given as human symbols even where the study used another organism, and not in the table's order.

Genes (822): AACS, AADAT, AANAT, ABAT, ACAA1, ACAA2, ACACA, ACACB, ACADL, ACADM, ACADS, ACADVL, ACAT1, ACAT2, ACHE, ACMSD, ACO1, ACO2, ACOT12, ACOX1, ACOX3, ACP1, ACP2, ACP3, ACP5, ACP6, ACSL1, ACSL3, ACSL4, ACSL5, ACSL6, ACSM1, ACSM3, ACSS1, ACSS2, ACY1, ACY3, ACYP1, ACYP2, ADA, ADCY2, ADCY3, ADCY4, ADCY5, ADCY6, ADCY7, ADCY8, ADCY9, ADH1A, ADH1B, ADH1C, ADH4, ADH6, ADI1, ADK, ADSL, ADSS1, ADSS2, AFMID, AGL, AGMAT, AGPAT1, AGPAT2, AGPAT3, AGPAT4, AGPS, AGXT, AHCY, AHCYL1, AK1, AK2, AK3, AK5, AK7, AKR1A1, AKR1B1, AKR1B10, AKR1C1, AKR1C2, AKR1C3, AKR1C4, ALAD, ALAS1, ALAS2, ALDH1A1, ALDH1A2, ALDH1A3, ALDH1B1, ALDH2, ALDH3A1, ALDH3A2, ALDH3B1, ALDH3B2, ALDH4A1, ALDH5A1, ALDH6A1, ALDH7A1, ALDH9A1, ALDOA, ALDOB, ALDOC, ALLC, ALOX12, ALOX12B, ALOX15, ALOX15B, ALOX5, AMD1, AMDHD2, AMPD1, AMPD2, AMPD3, AMT, AMY1A, AMY1B, AMY2A, AMY2B, ANPEP, AOC2, AOC3, AOX1, APIP, APRT, ARG1, ARG2, ARSA, ASAH1, ASAH2, ASL, ASMT, ASNS, ASPA, ATIC, B4GALT1, B4GALT2, B4GALT6, BAAT, BDH2, BHMT, BLVRA, BLVRB, BPNT1, BST1, CA1, CA12, CA13, CA14, CA2, CA3, CA4, CA5A, CA5B, CA6, CA7, CA8, CA9, CAD, CANT1, CAT, CBR1, CBR3, CBS, CD38, CDA, CDIPT, CDO1, CDS1, CDS2, CEL, CERK, CES1, CES2, CHAT, CHDH, CHIA, CHIT1, CHKA, CHKB, CHPT1, CHST11, CHST12, CHST13, CKB, CKM, CKMT1A, CKMT1B, CKMT2, CMAS, CNDP1, COMT, COX10, COX15, CP, CPOX, CPS1, CPT1A, CPT1B, CPT1C, CPT2, CS, CSAD, CTH, CTPS2, CYB5R1, CYB5R3, CYP1A1, CYP1A2, CYP1B1, CYP26A1, CYP26B1, CYP26C1, CYP2A13, CYP2A6, CYP2A7, CYP2B6, CYP2C18, CYP2C19, CYP2C9, CYP2D6, CYP2E1, CYP2F1, CYP2J2, CYP2S1, CYP2U1, CYP3A4, CYP3A43, CYP3A5, CYP3A7, CYP4A22, CYP4F2, CYP4F3, DAO, DBH, DCK, DCT, DCTD, DDC, DDO, DEGS1, DEGS2, DGAT1, DGAT2, DGKA, DGKB, DGKD, DGKE, DGKG, DGKH, DGKI, DGKQ, DGKZ, DGUOK, DHDH, DHODH, DHRS3, DHRS4, DHRS4L2, DHRS9, DLAT, DLD, DMGDH, DNMT1, DNMT3A, DNMT3B, DNMT3L, DPYD, DPYS, DTYMK, DUT, ECHS1, EHHADH, ENPP1, ENPP2, ENPP3, ENPP6, ENPP7, ENTPD1, ENTPD2, ENTPD3, ENTPD4, ENTPD5, ENTPD6, ENTPD8, EPHX1, EPHX2, EPRS1, ETNK1, ETNK2, FADS2, FAH, FBP1, FBP2, FECH, FHIT, FLAD1, FMO1, FMO2, FMO3, FMO4, FMO5, FPGT, FTCD, FTH1, FTMT, G6PC1, G6PC2, G6PD, GAA, GAD1, GAD2, GAL3ST1, GALE, GALK1, GALK2, GALT, GAMT, GANC, GART, GATM, GBA1, GBA3, GBE1, GCAT, GCDH, GCK, GCLC, GCLM, GDA, GFPT1, GFPT2, GFUS, GGT1, GK, GK2, GLA, GLB1, GLDC, GLO1, GLS, GLS2, GLUD1, GLUD2, GLUL, GLYCTK, GMDS, GMPPA, GMPPB, GMPR, GMPR2, GMPS, GNE, GNMT, GNPAT, GNPDA1, GNPDA2, GNPNAT1, GOT1, GOT2, GPAM, GPD1, GPD1L, GPD2, GPI, GPT, GPT2, GPX1, GPX2, GPX3, GPX4, GPX5, GPX6, GPX7, GRHPR, GSR, GSS, GSTA1, GSTA2, GSTA3, GSTA4, GSTA5, GSTK1, GSTM1, GSTM2, GSTM3, GSTM4, GSTM5, GSTO1, GSTO2, GSTP1, GSTT2, GSTZ1, GUCY1A2, GUCY2D, GUCY2F, GUK1, GUSB, GYS1, GYS2, HAAO, HADHA, HAGH, HAGHL, HAL, HAO1, HAO2, HCCS, HDC, HEMK1, HEXA, HEXB, HGD, HIBCH, HK1, HK2, HK3, HMBS, HMGCL, HMGCS1, HMGCS2, HMOX1, HMOX2, HNMT, HPD, HPRT1, HYI, IDH1, IDH2, IL4I1, IMPA1, IMPA2, IMPDH1, INPP4A, INPP4B, INPP5A, INPP5B, INPP5E, INPPL1, IPMK, IPPK, ISYNA1, ITPA, ITPK1, ITPKA, ITPKB, KHK, KMO, KYNU, L2HGDH, LALBA, LAP3, LCAT, LCMT1, LCMT2, LCT, LDHA, LDHAL6A, LDHAL6B, LDHB, LDHC, LDHD, LIPC, LIPF, LIPG, LPGAT1, LPL, LRAT, LTA4H, LTC4S, LYPLA1, LYPLA2, MAOA, MAOB, MARS2, MAT1A, MAT2A, MAT2B, MCEE, MDH1, MDH2, ME1, ME2, ME3, METTL2B, METTL6, MGAM, MGLL, MGST1, MGST2, MGST3, MIF, MINPP1, MIOX, MLYCD, MMAB, MPI, MPST, MTAP, MTHFD1, MTHFD1L, MTHFD2, MTHFD2L, MTMR1, MTMR2, MTMR6, MTMR7, MTR, NADK, NADSYN1, NAGK, NAGS, NANP, NANS, NAT1, NAT2, NEU2, NEU3, NEU4, NIT2, NME1, NME1-NME2, NME2, NME3, NME4, NME5, NME6, NME7, NMNAT1, NMNAT2, NMNAT3, NNMT, NNT, NOS1, NOS3, NPL, NPR1, NPR2, NT5C, NT5C1A, NT5C1B, NT5C2, NT5E, NT5M, NUDT12, NUDT2, NUDT5, NUDT9, OAT, OCRL, ODC1, OGDH, OGDHL, OPLAH, OTC, OXCT1, OXCT2, P4HA1, P4HA2, P4HA3, PAFAH1B1, PAFAH1B2, PAFAH1B3, PAFAH2, PAICS, PAPSS1, PAPSS2, PC, PCCA, PCCB, PCK1, PCK2, PCYT1A, PCYT1B, PCYT2, PDE10A, PDE11A, PDE1A, PDE1B, PDE1C, PDE2A, PDE3A, PDE3B, PDE4A, PDE4B, PDE4D, PDE5A, PDE6A, PDE6B, PDE6C, PDE6D, PDE7A, PDE7B, PDE8A, PDE8B, PDE9A, PDHA1, PDHA2, PDHB, PEMT, PFAS, PFKFB1, PFKFB2, PFKFB3, PFKFB4, PFKL, PFKM, PFKP, PGD, PGM1, PGM2, PGM2L1, PGM3, PHGDH, PHOSPHO1, PHPT1, PIK3C2A, PIK3C2B, PIK3C2G, PIK3C3, PIK3CA, PIK3CB, PIK3CD, PIK3CG, PIP5K1A, PIP5K1B, PIP5K1C, PIPOX, PISD, PKLR, PLA2G10, PLA2G12B, PLA2G1B, PLA2G2A, PLA2G2D, PLA2G2E, PLA2G2F, PLA2G3, PLA2G4A, PLA2G4B, PLA2G4E, PLA2G5, PLA2G6, PLA2G7, PLCB1, PLCB2, PLCB3, PLCB4, PLCD1, PLCD3, PLCD4, PLCE1, PLCG1, PLCG2, PLCZ1, PLD1, PLD2, PMM1, PMM2, PNLIP, PNLIPRP1, PNLIPRP2, PNMT, PNPLA4, PNPT1, POLA2, POLD1, POLD2, POLD3, POLD4, POLE, POLE3, POLE4, POLR1A, POLR1B, POLR1C, POLR1D, POLR1H, POLR2A, POLR2B, POLR2C, POLR2D, POLR2E, POLR2F, POLR2G, POLR2H, POLR2I, POLR2J, POLR2J2, POLR2J3, POLR2K, POLR2L, POLR3A, POLR3B, POLR3C, POLR3D, POLR3F, POLR3G, POLR3GL, POLR3H, PPAT, PPOX, PRDX6, PRIM1, PRODH, PRODH2, PRPS1, PRPS1L1, PRPS2, PSAT1, PSPH, PTDSS1, PTDSS2, PTEN, PTGDS, PTGES, PTGES2, PTGIS, PTGS1, PTGS2, PYCR1, PYCR2, PYGB, PYGL, PYGM, QPRT, RDH10, RDH11, RDH12, RDH16, RDH5, RDH8, RENBP, RFK, RPE65, RRM1, RRM2, RRM2B, SARDH, SAT2, SCLY, SDS, SEPHS1, SEPHS2, SGPL1, SGPP1, SGPP2, SHMT1, SHMT2, SI, SMPD1, SMPD2, SMPD3, SMS, SORD, SPHK1, SPHK2, SPTLC1, SPTLC2, SRM, SRR, SUCLA2, SUCLG1, SUCLG2, SULT1A1, SULT1A2, SULT1A3, SULT1A4, SULT1E1, SULT2B1, SUOX, SYNJ1, SYNJ2, TAT, TBXAS1, TDO2, TH, TK1, TK2, TPH1, TPH2, TPI1, TPO, TREH, TXNDC12, TXNRD1, TXNRD2, TYMS, TYR, TYRP1, UAP1, UCK1, UCK2, UCKL1, UGCG, UGDH, UGP2, UGT1A1, UGT1A3, UGT1A4, UGT1A5, UGT1A6, UGT1A7, UGT1A8, UGT1A9, UGT2A1, UGT2A3, UGT2B10, UGT2B11, UGT2B15, UGT2B17, UGT2B4, UGT2B7, UGT8, UMPS, UPB1, UPP1, UPP2, UROC1, UROD, UROS, UXS1, WARS1, XDH
Column: CAM4-10-4493-s002.xlsx-Supplementing_Table1-Supplementing_Table1_Metabolism-related_genes_used_to_construct_MRGP
Caption: metabolic genes present in all data sets were then identified for further analysis. Table **S1**  Table S1‐S9  Click here for additional data file

Genes (360): AADAT, ACTA2, ACTG2, ACVR1C, ADAMTS14, ADAMTS17, ADAP2, ADGRD1, AIF1, AIM2, ALOX5AP, ANK2, ANO5, ANPEP, AOC2, APBB1IP, APOBR, ARHGAP22, ARHGAP44, ARHGAP9, ARL11, ATAD2, B3GNT8, BAIAP2L1, BSPRY, BTK, C14orf180, C1QA, C1QB, C1QC, C1R, C1RL, C1S, C2, C2orf72, C3AR1, C5AR1, C5orf46, CA3, CACNA2D4, CAPG, CAPN14, CARD11, CASTOR1, CASZ1, CCDC3, CCDC71L, CCIN, CCL2, CCR1, CD14, CD163, CD209, CD300C, CD300LB, CD33, CD36, CD37, CD4, CD53, CD68, CD74, CD82, CDC14C, CDCA7, CDCP1, CDH2, CFI, CGREF1, CHML, CIMIP2B, CKMT2, CLEC5A, COCH, COL11A2, COL13A1, COL24A1, COL4A4, COL6A2, CORO1A, CPB1, CPE, CPNE5, CRTAM, CRYAB, CRYBG1, CSAG1, CSF1, CSF1R, CSF3R, CSPG5, CTF1, CTSV, CXADR, CXCL12, CYBB, CYP2S1, CYTH4, DDN, DENND1C, DIO3, DLX1, DLX2, DLX3, DLX4, DNAI1, DOK2, DSE, DTNA, DYNLT5, EFHD1, EMILIN3, ENHO, ENTREP1, EPHA6, EVI2B, F13A1, FAM117B, FAM241A, FAP, FAT3, FCER1G, FCGR1A, FCGR2A, FCGR2B, FCGR2C, FERMT3, FMO3, FOLR2, FOXN4, FPR1, FUT7, GALNT14, GALNT3, GAPT, GCSAM, GFRA3, GLB1L2, GLIPR1, GLRA3, GNA15, GNAI1, GNAT3, GPR37, GPR65, GPR84, GRAMD2A, HCK, HGF, HK3, HMOX1, HOMER2, HOXD13, HSD3B7, HSPA4L, HTRA3, IGFBP4, IGSF11, IGSF21, IL10, IL10RA, IL17RB, IL2RA, IL2RG, INSC, INSYN2A, IRX5, ITGA11, ITGA3, ITGAM, ITGAX, ITGB2, JAG2, JPH1, KAZALD1, KBTBD11, KCNJ3, KCNJ5, KCNMA1, KCNU1, KIAA1549L, KLHL13, KLHL23, LAIR1, LAPTM5, LAT2, LIF, LILRA6, LILRB2, LILRB3, LILRB4, LILRB5, LPAR3, LPAR5, LPL, LRP2, LRRC25, LTBP2, LTK, LY86, LY96, LYPD8, LYVE1, MAGEA11, MAGEB1, MAGEB2, MAGEC2, MAOB, MBP, MEF2C, MEIS3, MITF, MLC1, MLPH, MME, MMP11, MMP19, MMP8, MRC1, MSC, MUC15, MVP, MYC, MYL9, MYO3A, MYOM2, MYORG, NCAM1, NCF4, NCKAP1L, NCOR2, NCR3LG1, NEUROG2, NGEF, NHEJ1, NID2, NTN4, ODAD2, OSMR, P2RY6, P4HA3, PAGE2, PAGE5, PANX3, PARVG, PCED1B, PDE3A, PHETA1, PHOSPHO1, PIK3R5, PLAU, PLAUR, PLCB4, PLEK, PLEKHF1, PLS1, PLXDC2, PODN, PODNL1, POSTN, POU2F2, PPM1E, PRSS35, PRSS36, PRTG, PSIP1, PSTPIP1, PTAFR, PTCH1, PTPN3, PTPN6, PTPN7, PTPRZ1, PYCARD, RAC2, RAMP1, RASGRP4, RASSF4, REEP1, RENBP, RHBDL2, RHCG, RHPN2, RNASE1, RNASE2, RNASE6, SASH3, SATB2, SCG2, SDC1, SELPLG, SERPINE1, SFRP4, SFXN2, SGMS2, SIGLEC1, SIGLEC9, SIRPA, SLAMF8, SLC11A1, SLC1A7, SLC2A5, SLC35G1, SLC36A2, SLC43A2, SLC6A2, SLC7A7, SLC8A3, SLC9A2, SLCO2B1, SLCO5A1, SLCO6A1, SMAD9, SMPD3, SNAP91, SNORC, SNX20, SOD3, SOST, SPI1, SPICE1, SPN, SQLE, SQOR, SSC5D, SSX1, ST6GAL2, STAB1, SUGCT, SYDE2, SYTL2, TAGLN, TDO2, THEMIS2, TLR7, TMIGD3, TMTC2, TNFRSF11A, TNFRSF12A, TNFSF15, TNFSF8, TP73, TPD52, TREM2, TRIM71, TRPM2, TRPV2, TUB, TYROBP, VAMP8, VAV1, VCAM1, VNN1, VSIG4, WAS, WDFY4, WNK2, ZDHHC23, ZNF385B, ZNF469
Column: CAM4-10-4493-s002.xlsx-Supplementing_Table3-Supplementing_Table_3_Differentially_expressed_genes_between_molecular_subgroups
Caption: metabolic genes present in all data sets were then identified for further analysis. Table **S1**  Table S1‐S9  Click here for additional data file

Genes (1772): A3GALT2, A4GALT, AACS, AADAT, AANAT, AASDHPPT, AASS, ABAT, ABCA1, ABCA4, ABCD1, ABCD2, ABHD14A-ACY1, ABO, ACAA1, ACAA2, ACACA, ACACB, ACAD8, ACAD9, ACADL, ACADM, ACADS, ACADSB, ACADVL, ACAT1, ACAT2, ACER1, ACER2, ACER3, ACHE, ACLY, ACMSD, ACO1, ACO2, ACOT1, ACOT12, ACOT2, ACOT4, ACOT7, ACOT8, ACOX1, ACOX2, ACOX3, ACSBG1, ACSBG2, ACSF3, ACSL1, ACSL3, ACSL4, ACSL5, ACSL6, ACSM1, ACSM2A, ACSM2B, ACSM3, ACSM4, ACSM5, ACSM6, ACSS1, ACSS2, ACSS3, ACY1, ACYP1, ACYP2, ADA, ADA2, ADCY1, ADCY10, ADCY2, ADCY3, ADCY4, ADCY5, ADCY6, ADCY7, ADCY8, ADCY9, ADH1A, ADH1B, ADH1C, ADH4, ADH5, ADH6, ADH7, ADI1, ADK, ADO, ADPGK, ADPRM, ADSL, ADSS1, ADSS2, AFMID, AGA, AGK, AGL, AGMAT, AGPAT1, AGPAT2, AGPAT3, AGPAT4, AGPAT5, AGPS, AGXT, AGXT2, AHCY, AHCYL1, AHCYL2, AK1, AK2, AK3, AK4, AK5, AK6, AK7, AK8, AK9, AKR1A1, AKR1B1, AKR1B10, AKR1C1, AKR1C2, AKR1C3, AKR1C4, AKR1D1, AKR7A2, AKR7A3, ALAD, ALAS1, ALAS2, ALDH18A1, ALDH1A1, ALDH1A2, ALDH1A3, ALDH1B1, ALDH1L1, ALDH1L2, ALDH2, ALDH3A1, ALDH3A2, ALDH3B1, ALDH3B2, ALDH4A1, ALDH5A1, ALDH6A1, ALDH7A1, ALDH9A1, ALDOA, ALDOB, ALDOC, ALG1, ALG10, ALG10B, ALG11, ALG12, ALG13, ALG14, ALG2, ALG3, ALG5, ALG6, ALG8, ALG9, ALLC, ALOX12, ALOX12B, ALOX15, ALOX15B, ALOX5, ALPG, ALPI, ALPL, ALPP, AMACR, AMD1, AMDHD1, AMDHD2, AMPD1, AMPD2, AMPD3, AMT, AMY1A, AMY1B, AMY1C, AMY2A, AMY2B, ANPEP, ANXA1, AOC1, AOC2, AOC3, AOX1, APIP, APLF, APRT, ARG1, ARG2, ARSA, ARSB, ASAH1, ASAH2, ASH1L, ASL, ASMT, ASNS, ASPA, ASPNAT, ASS1, ATIC, ATP12A, ATP4A, ATP4B, ATP5F1A, ATP5F1B, ATP5F1C, ATP5F1D, ATP5F1E, ATP5MC1, ATP5MC2, ATP5MC3, ATP5ME, ATP5MF, ATP5MG, ATP5PB, ATP5PD, ATP5PF, ATP5PO, ATP6AP1, ATP6V0A1, ATP6V0A2, ATP6V0A4, ATP6V0B, ATP6V0C, ATP6V0D1, ATP6V0D2, ATP6V0E1, ATP6V0E2, ATP6V1A, ATP6V1B1, ATP6V1B2, ATP6V1C1, ATP6V1C2, ATP6V1D, ATP6V1E1, ATP6V1E2, ATP6V1F, ATP6V1G1, ATP6V1G2, ATP6V1G3, ATP6V1H, AUH, AWAT1, AWAT2, AZIN1, AZIN2, B3GALNT1, B3GALT1, B3GALT2, B3GALT4, B3GALT5, B3GALT6, B3GAT1, B3GAT2, B3GAT3, B3GLCT, B3GNT2, B3GNT3, B3GNT4, B3GNT5, B3GNT6, B3GNT7, B4GALNT1, B4GALT1, B4GALT2, B4GALT3, B4GALT4, B4GALT5, B4GALT6, B4GALT7, B4GAT1, BAAT, BBOX1, BCAT1, BCAT2, BCKDHA, BCKDHB, BCO1, BDH1, BDH2, BHMT, BHMT2, BLVRA, BLVRB, BPGM, BPNT1, BPNT2, BST1, BTD, C1GALT1, C1GALT1C1, CA1, CA12, CA13, CA14, CA2, CA3, CA4, CA5A, CA5B, CA6, CA7, CA8, CA9, CAD, CALM1, CALM2, CALM3, CAMKMT, CANT1, CARM1, CARNMT1, CARNS1, CAT, CBR1, CBR3, CBS, CD36, CD38, CDA, CDIPT, CDO1, CDS1, CDS2, CEL, CEPT1, CERK, CERS1, CERS2, CERS3, CERS4, CERS5, CERS6, CES1, CES2, CH25H, CHAT, CHDH, CHFR, CHIA, CHIT1, CHKA, CHKB, CHPF, CHPF2, CHPT1, CHST1, CHST10, CHST11, CHST12, CHST13, CHST14, CHST15, CHST2, CHST3, CHST4, CHST6, CHST7, CHSY1, CHSY3, CKB, CKM, CKMT1A, CKMT1B, CKMT2, CMAS, CMPK1, CMPK2, CNDP1, CNDP2, COASY, COLGALT1, COLGALT2, COMT, COQ2, COQ3, COQ5, COQ6, COQ7, COX10, COX11, COX15, COX17, COX4I1, COX4I2, COX5A, COX5B, COX6A1, COX6A2, COX6B1, COX6B2, COX6C, COX7A1, COX7A2, COX7A2L, COX7B, COX7B2, COX7C, COX8A, COX8C, COXFA4, COXFA4L2, CP, CPOX, CPS1, CPT1A, CPT1B, CPT1C, CPT2, CRABP1, CRABP2, CRAT, CRLS1, CROT, CRYL1, CS, CSAD, CSGALNACT1, CSGALNACT2, CTH, CTPS1, CTPS2, CYB5R1, CYB5R2, CYB5R3, CYB5R4, CYB5R5, CYC1, CYCS, CYP11A1, CYP11B1, CYP11B2, CYP17A1, CYP19A1, CYP1A1, CYP1A2, CYP1B1, CYP21A2, CYP24A1, CYP26A1, CYP26B1, CYP26C1, CYP27A1, CYP27B1, CYP2A13, CYP2A6, CYP2A7, CYP2B6, CYP2C18, CYP2C19, CYP2C8, CYP2C9, CYP2D6, CYP2E1, CYP2F1, CYP2J2, CYP2R1, CYP2S1, CYP2U1, CYP39A1, CYP3A4, CYP3A43, CYP3A5, CYP3A7, CYP3A7-CYP3A51P, CYP4A11, CYP4A22, CYP4F2, CYP4F3, CYP4F8, CYP51A1, CYP7A1, CYP7B1, CYP8B1, DAD1, DAO, DBH, DBT, DCK, DCT, DCTD, DCTPP1, DCXR, DDC, DDO, DDOST, DEGS1, DEGS2, DERA, DGAT1, DGAT2, DGKA, DGKB, DGKD, DGKE, DGKG, DGKH, DGKI, DGKK, DGKQ, DGKZ, DGUOK, DHCR24, DHCR7, DHDDS, DHDH, DHFR, DHFR2, DHODH, DHRS3, DHRS4, DHRS4L2, DHRS9, DLAT, DLD, DLST, DMGDH, DNAJB11, DNMT1, DNMT3A, DNMT3B, DOLK, DOLPP1, DOT1L, DPAGT1, DPM1, DPM2, DPM3, DPYD, DPYS, DSE, DTYMK, DUT, EARS2, EBP, ECHDC1, ECHS1, ECI1, ECI2, EHHADH, EHMT1, EHMT2, ELOVL1, ELOVL2, ELOVL3, ELOVL4, ELOVL5, ELOVL6, ELOVL7, ENGASE, ENO1, ENO2, ENO3, ENOPH1, ENOSF1, ENPP1, ENPP2, ENPP3, ENPP4, ENPP6, ENPP7, ENTPD1, ENTPD2, ENTPD3, ENTPD4, ENTPD5, ENTPD6, ENTPD8, EOGT, EPHX1, EPHX2, EPRS1, ERP29, ETFA, ETFB, ETFDH, ETHE1, ETNK1, ETNK2, ETNPPL, EXT1, EXT2, EXTL1, EXTL2, EXTL3, EZH1, EZH2, FABP5, FADS1, FADS2, FAH, FAHD1, FASN, FAXDC2, FBP1, FBP2, FCSK, FDFT1, FDPS, FDX1, FDXR, FECH, FH, FHIT, FLAD1, FMO1, FMO2, FMO3, FMO4, FMO5, FNTA, FNTB, FOLH1, FOLR1, FOLR2, FPGS, FPGT, FTCD, FUCA1, FUCA2, FUT1, FUT2, FUT3, FUT4, FUT5, FUT6, FUT7, FUT8, FUT9, FXN, G6PC1, G6PC2, G6PC3, G6PD, GAA, GAD1, GAD2, GADL1, GAL3ST1, GALC, GALE, GALK1, GALM, GALNS, GALNT1, GALNT10, GALNT11, GALNT12, GALNT13, GALNT14, GALNT15, GALNT16, GALNT17, GALNT18, GALNT2, GALNT3, GALNT4, GALNT5, GALNT6, GALNT7, GALNT8, GALNT9, GALNTL5, GALNTL6, GALT, GAMT, GANAB, GANC, GAPDH, GAPDHS, GART, GATM, GBA1, GBA2, GBA3, GBE1, GBGT1, GCAT, GCDH, GCH1, GCK, GCLC, GCLM, GCNT1, GCNT2, GCNT3, GCNT4, GCSH, GDA, GFPT1, GFPT2, GFUS, GGCT, GGCX, GGH, GGPS1, GGT1, GGT5, GGT6, GGT7, GK, GK2, GLA, GLB1, GLCE, GLDC, GLO1, GLS, GLS2, GLUD1, GLUD2, GLUL, GLYAT, GLYCTK, GMDS, GMPPA, GMPPB, GMPR, GMPR2, GMPS, GNE, GNMT, GNPAT, GNPDA1, GNPDA2, GNPNAT1, GNS, GOT1, GOT2, GPAA1, GPAM, GPAT2, GPAT3, GPAT4, GPCPD1, GPD1, GPD1L, GPD2, GPI, GPLD1, GPT, GPT2, GPX1, GPX2, GPX3, GPX4, GPX5, GPX6, GPX7, GPX8, GRHPR, GSK3A, GSK3B, GSR, GSS, GSTA1, GSTA2, GSTA3, GSTA4, GSTA5, GSTK1, GSTM1, GSTM2, GSTM3, GSTM4, GSTM5, GSTO1, GSTO2, GSTP1, GSTT1, GSTT2, GSTT2B, GSTZ1, GUCY1A1, GUCY1A2, GUCY1B1, GUCY2C, GUCY2D, GUCY2F, GUK1, GUSB, GXYLT1, GXYLT2, GYG1, GYG2, GYS1, GYS2, H6PD, HAAO, HACD1, HACD2, HACD3, HACD4, HADH, HADHA, HADHB, HAGH, HAGHL, HAL, HAO1, HAO2, HCCS, HDC, HDDC3, HEPH, HEXA, HEXB, HEXD, HGD, HGSNAT, HIBADH, HIBCH, HK1, HK2, HK3, HKDC1, HLCS, HMBS, HMGCL, HMGCLL1, HMGCR, HMGCS1, HMGCS2, HMOX1, HMOX2, HNMT, HOGA1, HPD, HPGDS, HPRT1, HPSE, HPSE2, HS2ST1, HS3ST1, HS3ST2, HS3ST3A1, HS3ST3B1, HS3ST5, HS6ST1, HS6ST2, HS6ST3, HSD11B1, HSD11B2, HSD17B1, HSD17B10, HSD17B12, HSD17B2, HSD17B3, HSD17B4, HSD17B6, HSD17B7, HSD17B8, HSD3B1, HSD3B2, HSD3B7, HSP90B1, HSPA5, HYAL1, HYAL2, HYAL3, HYAL4, HYI, HYKK, HYOU1, ICMT, IDH1, IDH2, IDH3A, IDH3B, IDH3G, IDI1, IDI2, IDNK, IDO1, IDO2, IDS, IDUA, IL4I1, IMPA1, IMPA2, IMPDH1, IMPDH2, INMT, INPP1, INPP4A, INPP4B, INPP5A, INPP5B, INPP5D, INPP5E, INPP5J, INPP5K, INPPL1, IPMK, IPPK, ISYNA1, ITPA, ITPK1, ITPKA, ITPKB, ITPKC, IVD, JMJD7-PLA2G4B, KDSR, KHK, KL, KMO, KMT2A, KMT2B, KMT2C, KMT2D, KMT2E, KMT5A, KMT5B, KMT5C, KYAT1, KYAT3, KYNU, L2HGDH, L3HYPDH, LALBA, LAP3, LBR, LCAT, LCLAT1, LCT, LDHA, LDHAL6A, LDHAL6B, LDHB, LDHC, LDHD, LFNG, LHPP, LIAS, LIPA, LIPC, LIPF, LIPG, LIPT1, LIPT2, LPCAT1, LPCAT2, LPCAT3, LPCAT4, LPGAT1, LPIN1, LPIN2, LPIN3, LPL, LRAT, LSS, LTA4H, LTC4S, LYPLA1, LYPLA2, MACROD1, MACROD2, MAN1A1, MAN1A2, MAN1B1, MAN1C1, MAN2A1, MAN2A2, MAN2B1, MAN2B2, MAN2C1, MANBA, MAOA, MAOB, MARS2, MAT1A, MAT2A, MAT2B, MBOAT1, MBOAT2, MBOAT7, MCAT, MCCC1, MCCC2, MCEE, MDH1, MDH2, ME1, ME2, ME3, MECR, MFNG, MGAM, MGAM2, MGAT1, MGAT2, MGAT3, MGAT4A, MGAT4B, MGAT4C, MGAT4D, MGAT5, MGAT5B, MGLL, MGST1, MGST2, MGST3, MIF, MINPP1, MIOX, MKNK1, MLYCD, MMAB, MMUT, MOCS1, MOCS2, MOGAT1, MOGAT2, MOGAT3, MOGS, MPC1, MPI, MPST, MRI1, MRM2, MSMO1, MSRB2, MSRB3, MT-ATP6, MT-ATP8, MT-CO1, MT-CO2, MT-CO3, MT-CYB, MT-ND1, MT-ND2, MT-ND3, MT-ND4, MT-ND4L, MT-ND5, MT-ND6, MTAP, MTFMT, MTHFD1, MTHFD1L, MTHFD2, MTHFD2L, MTHFR, MTHFS, MTM1, MTMR1, MTMR14, MTMR2, MTMR3, MTMR4, MTMR6, MTMR7, MTMR8, MTR, MTRR, MVD, MVK, NADK, NADK2, NADSYN1, NAGA, NAGK, NAGLU, NAGS, NAMPT, NANP, NANS, NAPRT, NAT1, NAT2, NAT8, NDST1, NDST2, NDST3, NDST4, NDUFA1, NDUFA10, NDUFA11, NDUFA12, NDUFA13, NDUFA2, NDUFA3, NDUFA5, NDUFA6, NDUFA7, NDUFA8, NDUFA9, NDUFAB1, NDUFB1, NDUFB10, NDUFB11, NDUFB2, NDUFB3, NDUFB4, NDUFB5, NDUFB6, NDUFB7, NDUFB8, NDUFB9, NDUFC1, NDUFC2, NDUFC2-KCTD14, NDUFS1, NDUFS2, NDUFS3, NDUFS4, NDUFS5, NDUFS6, NDUFS7, NDUFS8, NDUFV1, NDUFV2, NDUFV3, NEU1, NEU2, NEU3, NEU4, NFS1, NIT2, NME1, NME1-NME2, NME2, NME3, NME4, NME6, NME7, NMNAT1, NMNAT2, NMNAT3, NMRK1, NMRK2, NNMT, NNT, NOS1, NOS2, NOS3, NPL, NPR1, NPR2, NQO1, NSD1, NSD2, NSD3, NSDHL, NT5C, NT5C1A, NT5C1B, NT5C1B-RDH14, NT5C2, NT5C3A, NT5C3B, NT5E, NT5M, NTPCR, NUDT12, NUDT16, NUDT2, NUDT5, NUDT9, NUS1, OARD1, OAT, OAZ1, OAZ2, OAZ3, OCRL, ODC1, OGA, OGDH, OGDHL, OGT, OLAH, OPLAH, OPN1LW, OPN1MW, OPN1SW, OTC, OXCT1, OXCT2, OXSM, P4HA1, P4HA2, P4HA3, PAFAH1B1, PAFAH1B2, PAFAH1B3, PAFAH2, PAH, PAICS, PANK1, PANK2, PANK3, PANK4, PAOX, PAPSS1, PAPSS2, PARG, PARP1, PARP10, PARP11, PARP12, PARP14, PARP15, PARP16, PARP2, PARP3, PARP4, PARP6, PARP8, PARP9, PC, PCCA, PCCB, PCK1, PCK2, PCMT1, PCYOX1, PCYT1A, PCYT1B, PCYT2, PDE10A, PDE11A, PDE1A, PDE1B, PDE1C, PDE2A, PDE3A, PDE3B, PDE4A, PDE4B, PDE4C, PDE4D, PDE5A, PDE6A, PDE6B, PDE6C, PDE6D, PDE6G, PDE6H, PDE7A, PDE7B, PDE8A, PDE8B, PDE9A, PDHA1, PDHA2, PDHB, PDHX, PDIA2, PDIA4, PDIA6, PDK1, PDK2, PDK3, PDK4, PDP1, PDP2, PDSS1, PDSS2, PDXK, PDXP, PECR, PEMT, PEX11G, PEX13, PEX14, PFAS, PFKFB1, PFKFB2, PFKFB3, PFKFB4, PFKL, PFKM, PFKP, PGAM1, PGAM2, PGAM4, PGAP1, PGD, PGK1, PGK2, PGLS, PGM1, PGM2, PGM2L1, PGM3, PGP, PGS1, PHGDH, PHKA1, PHKA2, PHKB, PHKG1, PHKG2, PHOSPHO1, PHOSPHO2, PHYKPL, PI4K2A, PI4K2B, PI4KA, PI4KB, PIGB, PIGC, PIGF, PIGG, PIGH, PIGK, PIGL, PIGM, PIGN, PIGO, PIGP, PIGQ, PIGS, PIGT, PIGU, PIGV, PIGW, PIGX, PIGY, PIGZ, PIK3C2A, PIK3C2B, PIK3C2G, PIK3C3, PIK3CA, PIK3CB, PIK3CD, PIK3CG, PIKFYVE, PIP4K2A, PIP4K2B, PIP4K2C, PIP5K1A, PIP5K1B, PIP5K1C, PIP5KL1, PIPOX, PISD, PKLR, PKM, PLA2G10, PLA2G12A, PLA2G12B, PLA2G15, PLA2G1B, PLA2G2A, PLA2G2C, PLA2G2D, PLA2G2E, PLA2G2F, PLA2G3, PLA2G4A, PLA2G4B, PLA2G4C, PLA2G4D, PLA2G4E, PLA2G4F, PLA2G5, PLA2G6, PLA2G7, PLAAT3, PLB1, PLCB1, PLCB2, PLCB3, PLCB4, PLCD1, PLCD3, PLCD4, PLCE1, PLCG1, PLCG2, PLCH1, PLCH2, PLCZ1, PLD1, PLD2, PLD3, PLD4, PLOD1, PLOD2, PLOD3, PLPP1, PLPP2, PLPP3, PMM1, PMM2, PMVK, PNLIP, PNLIPRP1, PNLIPRP2, PNLIPRP3, PNMT, PNP, PNPLA2, PNPLA3, PNPLA4, PNPLA6, PNPLA7, PNPO, PNPT1, POC1B-GALNT4, POFUT1, POFUT2, POGLUT1, POLA1, POLA2, POLD1, POLD2, POLD3, POLD4, POLE, POLE2, POLE3, POLE4, POLR1A, POLR1B, POLR1C, POLR1D, POLR1E, POLR1F, POLR1H, POLR2A, POLR2B, POLR2C, POLR2D, POLR2E, POLR2F, POLR2G, POLR2H, POLR2I, POLR2J, POLR2J2, POLR2J3, POLR2K, POLR2L, POLR3A, POLR3B, POLR3C, POLR3D, POLR3E, POLR3F, POLR3G, POLR3GL, POLR3H, POLR3K, POMGNT1, POMT1, POMT2, POR, PPA1, PPA2, PPAT, PPCDC, PPCS, PPIB, PPOX, PPP1CA, PPP1CB, PPP1CC, PPP1R3A, PPP1R3B, PPP1R3C, PPP1R3D, PPP1R3E, PPT1, PPT2, PRDM2, PRDM6, PRDM7, PRDM9, PRIM1, PRIM2, PRMT1, PRMT2, PRMT3, PRMT5, PRMT6, PRMT7, PRODH, PRODH2, PRPS1, PRPS1L1, PRPS2, PRUNE1, PRXL2B, PSAT1, PSPH, PSTK, PTDSS1, PTDSS2, PTEN, PTGDS, PTGES, PTGES2, PTGES3, PTGIS, PTGS1, PTGS2, PTPMT1, PTS, PYCR1, PYCR2, PYCR3, PYGB, PYGL, PYGM, QDPR, QPRT, RBKS, RBP1, RBP2, RBP3, RBP4, RCE1, RDH10, RDH11, RDH12, RDH16, RDH5, RDH8, RENBP, RETSAT, RFK, RFNG, RGN, RHO, RIMKLA, RIMKLB, RLBP1, RNF146, RNMT, RPE, RPE65, RPEL1, RPIA, RPN1, RPN2, RRM1, RRM2, RRM2B, SARDH, SAT1, SAT2, SC5D, SCARB1, SCD, SCD5, SCLY, SCP2, SDF2L1, SDHA, SDHB, SDHC, SDHD, SDR16C5, SDS, SDSL, SELENOI, SEPHS1, SEPHS2, SEPSECS, SETD1A, SETD1B, SETD2, SETD3, SETD7, SETDB1, SETDB2, SETMAR, SGMS1, SGMS2, SGPL1, SGPP1, SGPP2, SGSH, SHMT1, SHMT2, SI, SIRT1, SIRT2, SIRT3, SIRT4, SIRT5, SIRT6, SIRT7, SLC18A2, SLC19A1, SLC1A3, SLC1A4, SLC1A5, SLC22A13, SLC25A11, SLC25A12, SLC25A13, SLC25A15, SLC25A20, SLC25A32, SLC27A5, SLC2A2, SLC33A1, SLC36A4, SLC37A4, SLC46A1, SLC5A8, SLC7A5, SMOX, SMPD1, SMPD2, SMPD3, SMPD4, SMS, SMYD2, SOAT1, SOAT2, SORD, SPAM1, SPHK1, SPHK2, SPR, SPTLC1, SPTLC2, SPTLC3, SQLE, SQOR, SRD5A1, SRD5A2, SRD5A3, SRM, SRR, ST3GAL1, ST3GAL2, ST3GAL3, ST3GAL4, ST3GAL5, ST3GAL6, ST6GAL1, ST6GAL2, ST6GALNAC1, ST6GALNAC3, ST6GALNAC4, ST6GALNAC5, ST6GALNAC6, ST8SIA1, ST8SIA5, STAR, STRA6, STS, STT3A, STT3B, SUCLA2, SUCLG1, SUCLG2, SULT1E1, SULT2A1, SULT2B1, SUOX, SUV39H1, SUV39H2, SYNJ1, SYNJ2, TAF9, TALDO1, TAMM41, TAT, TBXAS1, TCIRG1, TDO2, TECR, TH, THTPA, TIGAR, TIPARP, TK1, TK2, TKFC, TKT, TKTL1, TKTL2, TM7SF2, TMEM86B, TMLHE, TNKS, TNKS2, TPH1, TPH2, TPI1, TPK1, TPMT, TPO, TREH, TST, TTR, TUSC3, TXNDC12, TXNRD1, TXNRD2, TXNRD3, TYMP, TYMS, TYR, TYRP1, UAP1, UAP1L1, UCK1, UCK2, UCKL1, UGCG, UGDH, UGP2, UGT1A1, UGT1A10, UGT1A3, UGT1A4, UGT1A5, UGT1A6, UGT1A7, UGT1A8, UGT1A9, UGT2A1, UGT2A2, UGT2A3, UGT2B10, UGT2B11, UGT2B15, UGT2B17, UGT2B28, UGT2B4, UGT2B7, UGT8, UMPS, UPB1, UPP1, UPP2, UPRT, UQCR10, UQCR11, UQCRB, UQCRC1, UQCRC2, UQCRFS1, UQCRH, UQCRHL, UQCRQ, URAD, UROC1, UROD, UROS, UST, UXS1, VIM, VKORC1, VKORC1L1, VNN1, VNN2, XDH, XYLB, XYLT1, XYLT2, ZC3HAV1, ZMPSTE24
Column: CAM4-10-4493-s002.xlsx-Supplementing_Table5-Unnamed_1
Caption: metabolic genes present in all data sets were then identified for further analysis. Table **S1**  Table S1‐S9  Click here for additional data file

Paper: PMC8267140
